Paper: PMC11740715
Gene lists read by software from the paper's tables and supplementary files (Rummagene). Names were converted to human gene symbols, whatever the organism studied; row order is not kept.

Column: NIHMS1804983-supplement-1.pdf-1-Unnamed_0
Genes (12): EMG1, WT1, GNRHR, ARID2, F5, NSD1, BAP1, BRCA1, BRCA2, FNDC3A, ALDOB, KMT2A

Column: NIHMS1804983-supplement-3.xlsx-Table_S2-HUGO_symbol; NIHMS1804983-supplement-5.xlsx-Table_S5-HUGO_symbol
Genes (143): BAP1, EP300, ARID1B, RIT1, ASXL1, ALDOB, MED12, MBD6, ZFHX3, RASA1, FLT3, GNPTAB, GNRHR, ATAD2, USP28, EMG1, FN1, CCDC117, ATM, BTBD7, CD79B, AMBRA1, LARP4B, PBRM1, GALNTL5, TP53BP1, DIS3, IFNGR2, IDH1, RFC4, FAM234B, CNOT1, BCOR, RC3H2, RNF43, RBBP6, WDR33, WT1, MOAP1, PRPF40A, MAP4K3, HERC4, TBX3, KDM5C, COL11A1, C2CD5, POT1, TCF12, SLC49A4, CDK12, MBNL3, MYO6, CHD2, DNER, ZNF750, ZNF292, MS4A1, DIXDC1, CEP128, TSC1, KMT2D, RIMS2, EPB41L4A, ASXL2, SKAP2, NIT1, TAF1A, NAA25, MYC, IFT88, REL, NF1, TMCO2, NSD1, EIF2AK3, NKX3-1, INPPL1, APC, GSE1, CCM2, GLIPR2, CCAR1, WAC, ALB, SPEN, HERC1, TET2, CFAP300, KAT8, SENP8, PPM1D, RAF1, ZDHHC4, BRCA2, NFE2L3, AFDN, CDCP1, FAT1, IDH2, C3orf62, KMT2B, F5, IKZF2, BIRC6, TRIM8, RNF111, ZMYM4, EGFR, MYD88, JAK1, HMCN1, SPSB2, AMER1, TMED10, ARID2, CCR3, ZNF318, FANCM, GATA3, CHD8, CIC, PIK3R1, HDAC1, FBN2, PPARD, JAK2, CSMD3, MGA, STK31, ARID4B, CD1D, TRIP12, SETD2, SCAF11, KMT2A, KMT2C, BRCA1, BRWD3, TTK, IWS1, BCL9, RERE, ALK

Column: NIHMS1804983-supplement-4.xlsx-Table_S3-Protein_interactors
Genes (88): BCOR, YWHAB, ACAP1, AFF1, TNKS, ACAP3, HERC4, KANK2, TNKS2, CCNA2, ANKDD1B, YWHAQ, CCNB2, CCNA1, POTEA, FEM1A, CTTNBP2, ANKRD44, KANK1, PPP1R12A, FANK1, CCNB1, NIT1, ACAP2, ANKRD31, ANKRD27, NSD2, YWHAH, AFF2, FEM1C, NFKBIA, PSMD10, ANKRD65, ANKDD1A, HECTD2, TANC1, KIDINS220, ASB10, ANKS1A, OSBPL1A, ANKS3, ANKRD61, ANK3, ANKRD49, ANKRD29, ASB6, ASB3, HERC3, ANKRD17, ANKRD23, YWHAE, EZH2, EHMT2, RAI14, AFF3, ANK2, ANKRD28, ANKRD55, ASB16, CCNB3, CASKIN2, SEM1, PPP1R12B, YWHAZ, ASB18, ASH1L, ASB8, GABPB1, ANKHD1, JAK2, ANKRD6, UBE3A, BARD1, ESPN, ACBD6, ANKRD54, TONSL, NOTCH4, PPP1R16B, EHMT1, GABPB2, EZH1, CD1D, YWHAG, ANKRD50, AFF4, UACA, MTPN
